Gene lists read by software from the paper's tables and supplementary files (Rummagene). Names were converted to human gene symbols, whatever the organism studied; row order is not kept.

Genes (52): ACTA2 AKAP8L ALG13 ANXA1 ANXA5 BHMT CAPNS1 CD69 CDH1 CDK9 COL1A1 CRABP2 CTSS DCN DDX17 DDX5 DGAT2 DMBT1 DNTT DPT EIF4G1 EWSR1 FLNA FUBP3 GSTP1 HBA1 HEBP2 HMGA1 HMGA2 IDUA KRT5 LGALS4 LMNB2 MMP1 MTCH1 NCOA5 NOPCHAP1 OGN PCTP PIM1 PLK3 PPIC PSPC1 RABAC1 SERBP1 SERPINB10 SPEN TMED10 TMEM176B UFL1 WBP4 ZFP36L1
Column: 1471-2148-10-199-S2.XLS-Sheet1-Unnamed_5
Caption: down-regulation; Additional File 1. Of the 76 DEGs uniquely identified from axolotls (Additional File **2**)  Additional file 2Genes uniquely identified from axolotl larvae. Table contains 85 total probesets that correspond to 76 different genes identified from larval axolotls. BLASTx searches were performed to identify presumptive human orthologs. The regression profile for each gene is presented  Click here for file

Genes (231): A2M ABCF1 ACOT13 ACOX3 ADH1B ADH5 AKR1B10 ALAD ALDH1A1 ALDH6A1 ANLN ANP32E ANXA1 APEX1 ASL ATF1 ATG14 AURKA AURKB B3GNT5 BAZ1A BAZ1B C17orf67 CARHSP1 CARTPT CASP2 CCNB1 CCNB3 CCNG1 CDC25C CDC7 CDCA8 CDK2 CDK4 CDKN1B CETN2 CHAF1A CHEK1 CHPT1 CNPY2 COL11A1 COL12A1 COL1A2 COL3A1 COL4A1 COL4A2 COL9A3 CRYAB CST3 CTSK CXCR4 CYP27C1 CYP2A13 CYP2D6 DAP DHFR DKK3 DLGAP5 DNAJC9 DNMT1 DUT DYNC1I1 ESCO2 EXOSC2 F11R FAH FAXDC2 FBN2 FEN1 FHL1 FKBP10 FKBP2 FRK FTH1 FUS GFAP GLUL GMFG GPNMB GPX1 H1-5 H2AC20 H2BC11 HBA1 HBD HBE1 HBP1 HEXA HMGB2 HNRNPA2B1 HNRNPH2 HNRNPL HNRNPU HSD17B2 HSPA8 IDH3A IFIH1 IFIT5 IGLL1 IPO9 ISG15 IVD JARID2 KIF11 KIF22 KPNA2 KPNB1 KRT12 LAMP1 LBH LGALS1 LIG1 LMNB1 LMX1B MARCO MCMBP MED24 MOGAT2 MR1 MSI1 MTHFD2 MX1 MYEF2 MYL9 MYO1B NAPG NASP NCOA4 NCOA5 NEIL3 NEK3 NID2 NLE1 NOP56 NR3C2 NUP107 NUP43 NUP50 NUPR1 NUSAP1 ORC1 PAK1 PARP1 PBK PCNA PCOLCE2 PDCD4 PDK2 PLEKHB2 PLTP POP5 POSTN PPARD PPP1CA PRG3 PRIM1 PRL PSAP PTGR1 PTGR3 PTGS1 PTX3 RAB7A RANBP1 RARRES1 RAVER2 RBMX RFC2 RFC4 RGS10 RHEBL1 RIOK3 RNASEH2A RNASEH2B RNF168 RNF40 RPA2 RPE65 RRBP1 RSL1D1 S100A2 SAFB SCFD2 SCPEP1 SELENOH SELENOP SERPINB2 SERPINH1 SFTPD SHMT1 SLTM SMARCA5 SMC4 SNRNP70 SNU13 SPEN SPIN1 SRSF1 SSRP1 SSTR5 STXBP3 SUGP2 SULF1 TAGLN TARDBP TFDP1 THNSL2 TIAM1 TIMM13 TIMP1 TKTL2 TM6SF1 TMEM128 TMEM176B TMEM59 TMPO TPRG1L TPX2 TYMS U2AF2 UAP1L1 USP2 VARS1 VCAN VIT VPS26C VRK1 VSIR XTBD1 ZFAND5 ZWINT
Column: 1471-2148-10-199-S3.XLS-Sheet1-Unnamed_5
Caption: DEGs from tiger larvae yielded more biological process annotations and were statistically associated with 2**3**  Additional file 3Genes uniquely identified from tiger salamander larvae. Table contains 332 probesets that correspond to 292 different genes identified from a direct comparison of gene expression between the brains of larval axolotls and tiger salamanders. BLASTx searches were performed to identify presumptive human orthologs. The regression profile for each gene is presented  Click here for file

Genes (327): A2M ACADM ACBD3 ACIN1 ACP1 ACSBG2 ACTA2 ACTR2 ACY3 ADSS2 AK2 AKR1B10 ALAS1 ALAS2 ALDH1A1 ALDH9A1 ANXA1 ANXA3 APOE ARF5 ARHGAP21 ARRDC2 ASL ASS1 ATF1 ATF4 ATP11A ATP6V1C1 AURKB B3GNT5 BABAM1 BAMBI BCL7B BPNT1 C3 CAPN7 CARD6 CARS1 CAT CBR1 CCDC43 CCNDBP1 CCNL1 CCNQ CDC20 CDC42SE1 CDC42SE2 CDK4 CDKN1B CETN2 CFAP20 CHCHD2 CIRBP CLIC1 CLTA CNDP1 CNDP2 CNPY2 COL3A1 COL6A1 COL8A1 CPZ CRELD2 CSDE1 CSRP1 CST3 CTNNA1 CTPS1 CTSA CTSK CTSL CYP27C1 DAP DAP3 DDX39A DDX52 DHODH DMBT1 DNAJB13 DNASE1L3 DPP3 DSC1 DUSP22 EAF2 EAPP EEF1G EIF1AD EIF2S1 EIF3I EIF3M EMC4 ENO3 ENTPD1 ERLIN1 ESD F11R FAH FAM110B FAM50A FANCD2 FBLN1 FBP2 FCN3 FHL1 FIS1 FKBP2 FN1 FRAT2 FST FTH1 FXYD3 GCAT GDI1 GGNBP2 GLUL GNAI1 GNMT GOLGA7 GOSR2 GOT2 GPNMB GPX1 GSTA4 GSTP1 HBA1 HBD HBE1 HBG1 HEXA HINT2 HMGA1 HMOX1 HNRNPA2B1 HSD17B4 HSPA4 ID3 IDH3G IFI44L IFRD1 IMP4 INO80 IQGAP2 ITM2B IVD JARID2 JUP KARS1 KDM5A KIN KPNA2 KRT12 KRT14 LACC1 LAMTOR3 LGALS3BP LIN52 LONP1 LTAP1 MAN2B2 MAP1LC3A MAPT MBD3 MCM6 MED31 MED8 MFSD1 MGST1 MKRN2 MLF1 MMGT1 MMP1 MMP9 MORN3 MPC2 MRPL11 MRPL45 MRPL9 MTHFD2 MTX1 MX1 MYH7 MYO1B NAGK NAPG NAT10 NCCRP1 NCOA5 NDRG2 NMRK2 NOMO2 NPEPL1 NR3C2 NT5C3A NTMT1 NUP54 OGN OLFML2B OXR1 PCOLCE2 PCTP PDCD10 PDIA3 PGGHG PHF6 PIM3 PITPNA PLIN2 PLRG1 POLDIP2 POLDIP3 POLE3 POLR2D POLR3F PPCS PPIL1 PRG3 PRIM1 PRKAG2 PRKCSH PRPS2 PSMC6 PSMD9 PTGR1 PTGS1 PYGM RAB7A RAB8A RABGGTB RBPMS2 RFC4 RGPD2 RGS2 RGS5 RHEBL1 RHPN1 RIOK3 RIOX2 RNASEH2A RNF14 RNF181 RNF19A RRM1 RRM2 RSPH3 RSU1 RTN4IP1 SACS SAR1A SAR1B SDC1 SDC2 SDHAF2 SDSL SEC13 SEC63 SELENBP1 SELENOH SEPTIN10 SFTPD SGCE SH2D2A SIGMAR1 SKIC8 SLC61A1 SLC66A3 SMAD5 SMC1A SND1 SPDL1 SPOP SPRTN SPTLC1 SSR1 STK25 STRADA STT3A SUMO1 SURF1 SZT2 TAF12 TAF8 TBATA TBL2 TEF TEX9 TIMM44 TIMMDC1 TKT TM2D2 TM6SF1 TMED10 TMEM165 TMEM248 TMEM38A TMEM9B TNFAIP8 TNN TPM1 TRIM17 TRMO TRMT5 TUBB6 TXNDC11 TXNDC9 UAP1 UAP1L1 UBA2 UBE2E3 UBE2I UBE2L3 UBE2R2 USP2 UTP3 VDAC2 VKORC1L1 VPS72 VTA1 WBP4 WDR12 YARS1 ZCCHC8 ZCCHC9 ZFP36L1 ZMAT5 ZNF182 ZNF292 ZNRD2
Column: 1471-2148-10-199-S4.XLS-1_5FC-Unnamed_5
Caption: probesets were identical to other probesets. Of the remaining non-redundant probesets, 31% (n = **4**)  Additional file 4Differentially expressed genes identified from axolotl and tiger salamander larvae. Table contains 419 probesets that correspond to 409 different genes identified from a direct comparison of gene expression between the brains of larval axolotls and tiger salamanders. BLASTx searches were performed to identify presumptive human orthologs  Click here for file

Genes (84): ABRACL ADH4 ALAS2 ANG ANXA1 APOE ATP6V1C1 B2M BUB3 C1QB CAT CCNA2 CD74 CD9 CDC20 CDC25A CDC6 CDH1 CENPV CHD4 CHEK1 CLU CNDP1 CNDP2 COL2A1 CST3 CYP3A4 F13B FAAH FGFBP1 FTH1 FXYD3 GDA GMNN H3-3A HBA1 HBD HBG1 HBZ IGLL1 ILF3 KHSRP KIFC1 LAMA1 LGALS1 MAD2L1 MCM2 MCM3 MCM4 MCM6 MCM7 MKI67 MLF1 MSX1 NMRK2 NPY PCLAF PFAS PLA2G4C PLK1 POLR2L PTBP1 RARRES1 RCC1 RCC2 RGPD2 RPL31 RRM1 RRM2 SEPTIN8 SERPINH1 SESN1 SFRP2 SLBP SOX3 SPEN TEAD4 TMEM176B TMPO TYROBP UHRF1 UHRF2 VSIR VWA5A
Column: 1471-2148-10-199-S1.XLS-Sheet1-Unnamed_5
Caption: Of the **1**  Additional file 1Differentially expressed genes identified from axolotl and tiger salamander larvae. Table contains 134 total probesets that correspond to 108 different genes identified from larval axolotls and tiger salamanders. BLASTx searches were performed to identify presumptive human orthologs. The regression profile for each gene is presented  Click here for file

Paper: PMC2900274
